Paper: PMC8391977
Source: Rummagene, which extracts columns of genes from supplementary tables. Genes are given as human symbols even where the study used another organism, and not in the table's order.

Column: cells-10-02148.nxml--Mouse
Genes (10): FGF10, FGF18, FGF21, FGF5, FGF17, FGF22, FGF23, FGF16, FGF2, FGF20
